Gene lists read by software from the paper's tables and supplementary files (Rummagene). Names were converted to human gene symbols, whatever the organism studied; row order is not kept.

Genes (17): CREB1, DNMT1, DRAP1, EGR1, FOS, IKZF5, LRP1, MMP13, NGF, RBFOX2, SP1, SPTLC1, SPTLC2, TRPV1, ZEB1, ZNF335, ZNF792
Column: mmc1.docx-1-Genes
Caption: Multimedia component 1

Genes (90): ABCB1, ADRA2C, ADRB1, ADRB2, ARVCF, ATL1, ATP1A2, BDNF, CACNA1A, CACNA1E, CACNA2D3, CACNG2, CCT5, COMT, CRHBP, CSNK1D, CXCL8, CYP2D6, DNMT1, EDNRA, ELP1, ESR1, FAAH, GCH1, HCRTR2, HLA-B, HTR1A, HTR2A, HTR2C, HTR3B, IL10, IL13, IL16, IL1A, IL1B, IL1R1, IL1R2, IL1RN, IL6, KCNJ3, KCNJ6, KCNK18, KCNK9, KCNN3, KCNS1, KIF1A, LRP1, MAOA, MAOB, MC1R, MEFV, MTDH, MYT1L, NGF, NOS3, NRXN3, NTRK1, OPRD1, OPRM1, POMC, PRDM16, PRRT2, PTGS2, RAB7A, RETREG1, RHBDF2, SCN10A, SCN11A, SCN1A, SCN2A, SCN4A, SCN9A, SERPINA6, SLC2A1, SLC6A3, SLC6A4, SPTLC1, SPTLC2, STX1A, TAOK3, TGFB1, TNF, TNFRSF1B, TRPA1, TRPM8, TRPV1, TRPV3, UGT2B7, WNK1, ZNF429
Column: mmc1.docx-2-Gene_name
Caption: Multimedia component 1

Paper: PMC10033455
